Gene lists read by software from the paper's tables and supplementary files (Rummagene). Names were converted to human gene symbols, whatever the organism studied; row order is not kept.

Genes (15): ALX3, CRYGD, DLX1, FOXD3, IFFO1, LIN28B, MCIDAS, MEIS1, OTX1, SCT, SIX6, SP9, TFAP2B, TMEM33, TUBA3E
Column: 41598_2025_15228_MOESM1_ESM.pdf-2-SCT

Genes (6): ALB, HOXA9, MCIDAS, OTX1, SP9, TFAP2B
Column: 41598_2025_15228_MOESM1_ESM.pdf-4-Assay

Paper: PMC12405542
